Paper: PMC10925000
Source: Rummagene, which extracts columns of genes from supplementary tables. Genes are given as human symbols even where the study used another organism, and not in the table's order.

Column: 12885_2024_Article_12075.nxml-Table_1-Gene
Genes (8): GAPDH JUN HSPA1B FLI1 SYK UBASH3A FOS UBASH3B

Column: 12885_2024_12075_MOESM1_ESM.pdf-0-Unnamed_2
Genes (55): ZNF208 CLCA1 TLDC2 RHOXF2 TMEM52 ETNPPL DLL3 GAGE10 BGLAP BUB1B-PAK6 CSMD1 RELN OR52D1 CREB3L3 SLC10A5 CT45A9 EIF3CL TIGIT SSX2 NEFH SERINC2 STRA8 B3GNT8 SCG3 PHOSPHO2-KLHL23 CDHR1 POTEE NXF2 CITED4 TP53TG3 STEAP1 RGCC CCR10 CELF3 HBZ OR2A4 NALF1 LY6G6D ID3 RAB3C BICDL1 SSX7 H4C11 TICAM2 HECW2 LRRC46 TFAP2C BCL2L2-PABPN1 CKMT1B COL14A1 HSPA1A FOLR1 AQP2 ESRRG RPP25

Column: 12885_2024_12075_MOESM1_ESM.pdf-1-TTC12
Genes (58): PHLDA2 EPCAM GDA ADAMTS20 C19orf73 LHX6 SGK3 AXIN2 TMEM40 BSN STEAP1B TNFRSF21 ZNF239 SGMS2 ITLN1 ZNF660-ZNF197 PRAG1 MAGEB2 GARNL3 ATF7-NPFF POTEM PGBD5 CT45A10 ESR2 HDHD5 KLF15 GAL TRPS1 CALB1 GAGE13 TPD52L1 EME2 SLC39A4 KISS1R CHMP4C UGT8 KCNC3 SACK1G RPL39L MMP24 SHROOM4 TMEM158 TPH1 S1PR3 LARGE2 HBA2 NCS1 ENTPD3 TM4SF19 SETD6 TOMM34 PRNP APP PKP3 ZNF257 PRKAR1B TBX1 PODXL2

Column: 12885_2024_12075_MOESM1_ESM.pdf-2-AP1S3
Genes (60): ZNF485 MIPOL1 CCDC8 ITLN2 RAB39A DSG2 COCH C1orf53 ADGRG6 KIF1A CAMKV OR51B5 VOPP1 RND2 PLPP2 SLC22A4 ATAT1 BIVM-ERCC5 AMH CLEC4M FAT1 BCAR3 MEIOB NPM3 OSGIN1 HBA1 PTHLH MUC4 GAGE12B PDE11A SYCP2L SNTA1 TWIST1 NPIPA3 GAGE1 SAMD5 SACK1H NMU FGFR1 SLC26A11 CDC42EP1 SYNE2 PTCH1 CIDEB MAMSTR CYSLTR2 BOK SLC7A8 POLR2J2 RASGEF1A GTF2H2C_2 HSD17B3 SAMD4A NCAM2 PLBD1 KIF21A FNDC10 TRIP6 SH2D3A FBXO17

Column: 12885_2024_12075_MOESM1_ESM.pdf-3-ZDHHC19
Genes (60): ELF4 ME1 RHOXF2B PIMREG FUCA2 MAPK15 GAGE2A SYTL5 RIMBP3C NRCAM CPLX1 TNFRSF1B MYO16 GALNT11 PCSK9 PPM1E FMC1-LUC7L2 SALL2 XAGE1B GAGE12G PNMA8A GTSF1 SHROOM1 FOXL2 ECHDC3 PLPPR3 PTRH1 GABPB2 NQO1 SIGLEC11 HBE1 SYT3 CYP51A1 CCDC125 PASD1 PGR CFD TSPOAP1 AURKC APLNR PDE4DIP NAT8 RPGRIP1L RNF207 SDF2L1 NEB ELOVL2 CCDC159 AKR1C1 COL23A1 FAM185A NRIP3 TEX11 LOC107984449 ZYG11A FLNC APBB2 LOC105379417 NTN4 PBDC1

Column: 12885_2024_12075_MOESM1_ESM.pdf-4-SPATS2L
Genes (57): CLDN11 AFDN SLC25A21 ANO5 KRT8 KRT10 TBX18 EFHD1 ENPP3 XAGE1A FGF2 OR51B4 WNK2 CDH18 SRM FBXW9 PTPRS LTBP2 FBXO6 TUBB6 ROR2 APOE HES6 CSPG5 SHTN1 BMP7 B9D1 HTATIP2 KRT19 FOXA2 FMNL2 PRR22 CHCHD10 PYCR3 GCOM1 ADAMTS9 TJP1 VWA1 CECR2 AGTRAP PDLIM4 SFMBT2 CTCFL CYB5R2 HMGA2 ZNF438 SPTA1 PCED1B LRP2BP EIF4G2 PALMD CTTN HSPA1B SSX2B PRKCA HSD17B8 ZNF32

Column: 12885_2024_12075_MOESM1_ESM.pdf-5-SPRY4
Genes (60): ADGRE2 ETV1 LMTK3 PARD3 SYNGR3 PARVG CD80 ITGB7 OSCAR SLA SQOR ZNF790 CRISP3 HMGN5 HAPLN3 FRMPD2 GPRC5C EPHB1 TYROBP MS4A2 JPH4 ANKDD1A REEP6 CACNA2D4 NRXN2 SLC4A5 FSD1 AIFM2 RHEBL1 PLEKHG1 COXFA4L2 PROX1 BCORL1 TREML4 STARD10 POTEI SPX MYEOV TUBB2B NGEF MXRA8 ZNF546 LIPC ADAM10 IFI35 GJA4 TSPAN9 KALRN DLL1 KLRC4 ADAMTS10 CASKIN1 YDJC LIPH SLC18A2 CENPS RNF157 WNT3 PPP1R16B SMOX

Column: 12885_2024_12075_MOESM1_ESM.pdf-6-RCOR2
Genes (60): DHRS2 DDN ADAMTS6 DUSP6 CXCR4 CD52 ST6GAL2 HSF2BP TMSB15B OPRL1 ZDHHC11 ST6GALNAC5 FMN1 P2RY6 ATP8A2 CPNE5 EPHA1 VAMP5 CD79B SFRP5 GNAZ PSD2 SCRT2 BCL2A1 ELL3 PTPN5 SEMA6B CHD5 IL21R SIGLEC12 NBEA HOXB5 HFM1 ZNF850 PLAAT3 RTL5 RASA4 ALDH1A2 C1QL4 HTR2A MYCN CNTNAP2 TIGAR GPR141 FAM222A SCD5 IL4R IRAG1 GP1BA CEL SARM1 BMF PCBP4 SH3PXD2B BCAM LDAF1 TMEM217 H2BC13 PTGER1 TRIM8

Column: 12885_2024_12075_MOESM1_ESM.pdf-7-POC1B-GALNT4
Genes (59): TUBAL3 ANOS1 TFAP2E IL18R1 NCR2 ZNF177 ITGA8 ERV3-1-ZNF117 DGAT2 USP6 SFT2D3 CAMK2N1 HAVCR2 NXPH4 MAB21L1 CACNA2D3 KCNJ14 CCM2L RNF150 ADGRB2 SLC15A2 NYAP1 SYTL1 ZNF853 TPSAB1 HSD17B14 ARHGAP31 CYP2E1 CD44 HEG1 PRRT2 TGIF2-RAB5IF PALD1 C17orf107 ADCYAP1 DISC1 PLEKHO1 MYLK HPSE GPRIN3 GSDME HABP2 PPM1J TBX20 ARNT2 GCNT4 SLC38A3 CXCL2 CST7 SLC34A1 SIGLEC5 ZNF285 PPDPFL GHRL ADAP1 ZNF385C CEACAM21 SLCO3A1 ZBTB20

Column: 12885_2024_12075_MOESM1_ESM.pdf-8-TAC3
Genes (57): PTPRE CD79A DOK6 HLA-G CSMD2 SYCE2 MAP3K15 TTLL10 ABCG1 SRRM5 CHST3 PAQR5 NPR3 ARMH1 MYOM1 PNPLA7 NRTN CSPG4 FAM228B ASPHD2 VN1R1 NKD1 LRTM1 TCEANC EDIL3 NGFR CTSK SLC4A8 WNT5A RELB P2RX7 PTPRF LHX9 COMMD3-BMI1 PRKG1 GAS2 PRDM1 SH2D5 CREB3L1 MAFF GDF11 SIGLEC10 S100A1 PIK3C2B CRYBA4 ITGA6 PEX5L FGF6 SIGLEC6 DLGAP3 LTB TMEM63C RGS9 KCNK17 FCGR2B LGALS12 OPCML

Column: 12885_2024_12075_MOESM1_ESM.pdf-9-BCL3
Genes (60): PLEKHG5 UBASH3A PYCARD SYT13 SNORC CMKLR1 ARHGAP23 SP7 TRIM67 GLI1 GAL3ST4 TDRD9 ALPK2 OR2B6 MSANTD1 SCAMP5 SLC45A3 AZIN2 PLXNA4 DUSP4 PIK3IP1 WNT7A RASSF4 CCDC146 ADGRA2 CACNA1G RTN4RL2 CIB3 GYS2 PLVAP GLIS3 CRISPLD2 TNFAIP3 SLAMF8 NTRK3 NEURL1B FAM131B NRG1 ANGPT2 ATP6V1G2 FGR LIMCH1 ADGRE1 RUFY4 PRF1 NCF2 RASGRP1 BMERB1 NPIPA2 IL1B PCBP3 CD72 CPXM1 GLP1R PYGM EFNB3 YPEL1 CACNA2D2 F2RL1 ZBTB46

Column: 12885_2024_12075_MOESM1_ESM.pdf-10-OTOF
Genes (59): PLEKHB1 TPTEP2-CSNK1E SIGLEC14 CSF1R SNX20 CYP3A5 CSF3R WNT11 NME8 GPR132 CD24 POU2F2 IL4I1 GSTT2 ANG RHOU TRIM46 TMEM200B PCDHB10 BIRC3 MYH6 TNFRSF9 EMP1 S1PR5 BTBD17 CGB1 APLN TMEFF2 FGD5 AHNAK2 PLB1 HCK TNR TPSB2 ABCG4 GDF9 CCND1 C16orf86 BNIPL TPSD1 TAS2R10 LRRC25 HDC IGSF9B HVCN1 ADAMTSL1 RBMY1B ARHGAP11A-SCG5 PRG2 PIPOX SEMA4A ZCCHC12 GPM6B DAPK2 EBI3 PDGFRB GP5 CACNA1A LFNG

Column: 12885_2024_12075_MOESM1_ESM.pdf-11-ADCY4
Genes (54): WNT9A CORO7-PAM16 RASGRF1 ZNF559-ZNF177 ITGB2 AOAH H2BW2 CCDC169-SOHLH2 C1orf54 CCL4L1 FCGR3A HSFX1 IPCEF1 GNMT UST RBMY1A1 PAK6 TBC1D3H MYH7 ADAM20 TRIM69 SLC2A10 KRT81 KCNK13 NTN5 RGPD3 SHISA4 DKK3 PCDHB14 LILRB2 ALOX5AP SLC8A3 LTA PRR5L KRT7 PTAFR SIDT1 PDZD7 ADGRG3 ADGRG5 SMTNL1 EMCN TDRP IGLL5 TMPRSS9 RIMBP3B PRR5-ARHGAP8 ABCA12 CD7 CT45A8 TIFAB PCDHB9 KIF19 FBXO40

Column: 12885_2024_12075_MOESM2_ESM.pdf-0-Unnamed_2
Genes (54): PAGE4 FOS SPSB1 BCL2L2-PABPN1 PNCK HOXD1 H4C11 TLDC2 EIF3CL TICAM2 WDR49 OR51E1 FHIT KLRC4-KLRK1 LY6G6D DEPP1 SIGLEC11 KCTD19 BUB1B-PAK6 SEC16B TMEM40 CT45A9 CCR10 MYH14 TLX2 EMX2 USH1C HOXA3 DNAJC25-GNG10 SGK2 GRB7 EFNA2 PDK4 PITX3 MC4R PXDC1 PTPRCAP CLDN10 EGR2 FOSB PDGFRA EFCAB5 SPOCD1 CITED4 VNN2 SFTPA2 COL5A3 C4BPB MTUS1 KLF2 ACR PHOSPHO2-KLHL23 MEGF10 RASL10B

Column: 12885_2024_12075_MOESM2_ESM.pdf-1-KCNK3
Genes (58): COL1A1 NTN4 HJV TTYH1 TEX29 UNC45B PLIN5 PCP2 SLC2A12 ESPN VCX3A ELFN2 TMEM8B EREG FAM114A1 COL1A2 TMEM140 CLDN4 OSGIN1 LDHD LGI4 TACC2 ARL4C MYH7B ARHGAP8 SLC15A3 JUN SAMD11 SDC2 MIOX GRIN3B AQP2 JPH1 SIM1 TRIM54 TMEM170B TMEM266 GGN PWWP3B CLDN9 CYP2F1 CCN1 LINGO2 PANX2 ARPIN-AP3S2 ADAMTS7 ID3 DMBX1 FOLR1 ADM LDB3 GEM APLNR PTGS2 MDGA1 TEKTIP1 CIMIP5 MPP7

Column: 12885_2024_12075_MOESM2_ESM.pdf-2-JUNB
Genes (57): MUC4 DDIT4 ZNF385B IRX6 SLC4A1 PGBD5 REEP2 ETV7 MINDY4B GABRA2 CAMSAP3 REPS2 PRICKLE2 ITGB1BP2 THBS1 SNAI1 ZNF559-ZNF177 ZNF396 RCN3 PTGDS CPZ TMEM92 KLHL32 HLA-F SNTA1 SAXO4 MAPRE3 CFAP58 GRK4 RHBDF1 SSC4D EXD3 VWF H2BC18 GAGE10 AQP1 SHROOM4 IFITM10 SERINC2 CELF3 AREG H4C14 KLF15 DLK2 DENND5B RTN4R H4C15 KANK3 MICOS10-NBL1 CTNNA3 SRRM3 EPSTI1 MARCKS PPM1J C4B_2 ATF7-NPFF CASTOR1

Column: 12885_2024_12075_MOESM2_ESM.pdf-3-OCSTAMP
Genes (58): SOD3 RASD1 H2BC11 KLF7 MMP28 GET1-SH3BGR RELN GFI1 TPD52L1 LGR4 YPEL2 FAM90A1 FOXO6 IER2 EXOC3L1 ISG20 A2M H3C10 ANKRD9 C16orf86 SGK3 SH2D3A IRF6 GP9 TTC21A LRP1 ESRRG JMJD7-PLA2G4B MNDA WDR97 TEKT4 TFAP2C TMEM178A TBX1 DUSP2 COX6B2 PDGFB TMEM191C CORO2B MAPK8IP2 PCSK4 EGF TMEM269 CLEC1B SMIM1 TJP3 GPC2 HSPA1A RGS2 VPS37D ZC3H6 RDM1 PRR5-ARHGAP8 CCDC152 RGMB ZFP36 ITGA11 ADSS1

Column: 12885_2024_12075_MOESM2_ESM.pdf-4-ZNF660-ZNF197
Genes (59): ARID5B CTSV CASTOR2 RELL1 HIP1R HSPA1B LARGE2 PHETA1 TP53INP1 CHST12 SEMA4B HBZ GATA3 FN1 C17orf100 RASGEF1A PACSIN1 POLR2J2 PSRC1 TCF23 C3 PTPRH NRG1 CALB1 HEBP1 SESN3 PIMREG PLEKHH3 FAM184B PLIN4 ANKRD61 CHRD SEC24D PITPNC1 FGF10 C19orf73 REEP6 SPTBN4 HMOX1 TBC1D2 HSD17B8 BNIP3 PDE5A CORO7-PAM16 ABCA7 PLA2G15 H2BC7 TNFRSF11A TMEM52 BCL6 FXYD1 H2AC18 ABCD2 EGR3 MYO7A RNASE1 CCDC191 DNAJB5 HLA-G

Column: 12885_2024_12075_MOESM2_ESM.pdf-5-HEY2
Genes (58): ATF3 MYCBPAP CA2 PIGY CRABP2 SLC35F3 FAM229A KIF5C TUBB1 TMEFF1 GBP1 PPP2R3B RHPN1 ARRDC3 GOLGA3 H2BC21 TMEM74B BRSK2 SBK1 FGFR4 ADAM19 DRP2 CAPN5 ETFBKMT PCDHA10 DHRS3 SYDE2 H1-2 SMCO3 TBX2 LOC105372704 CCDC183 CALD1 MROH7 CCM2L SLC16A10 C4B PRX TLCD4 CCDC7 MISP3 PIGZ FLNC ALAS2 SCX MAP3K10 STX11 STK32C APC2 MAGEH1 ANGPTL4 NOXA1 RYR1 HSD17B6 C11orf96 NUDT18 CHAC1 RND2

Column: 12885_2024_12075_MOESM2_ESM.pdf-6-H1-0
Genes (60): ACHE SOWAHC GOLGA6L10 TUFT1 SDHAF4 OGDHL SEMA6B EXOC3L4 ERBB2 HSPG2 PLEKHH2 KDM4D BMPR1B NTN5 CARD10 DAPK3 AMFR GOLGA2 SPANXN4 DENND2C PLEKHA7 CORIN MIB2 PEX39 TOMM34 ZNF516 HSF4 CBX7 TUBB2B HERC2 HES4 LGMN SLC7A8 PRSS58 DNAH6 FOXO1 HEXIM2 MDK HABP4 DUSP1 RNASET2 H3C3 UCN BLVRB H2BC15 TUBG2 TNFRSF21 ZNF205 CUL7 SYBU AIG1 MORF4L2 BORCS8-MEF2B H2BC8 MAPT GBP2 SNPH ZNF765-ZNF761 BCAR3 ASAP2

Column: 12885_2024_12075_MOESM2_ESM.pdf-7-CGREF1
Genes (58): SIRT4 PPP1R13L PLCD1 CSRP2 CCDC169-SOHLH2 SUSD3 ACBD3 MOCOS H1-4 HRC LIPH H1-10 KREMEN1 ADAMTS1 FAM178B RRAS CCNO RNASE4 SPACA9 MGAT5B SEMA3B S100A16 PDZD7 GRM3 MICALL2 RUNDC3B GASK1B TMEM54 MYZAP SLC2A13 PPP1R35 CEBPD ATP8B3 CD9 PDE4DIP STK11 UBE2H TCP11L2 RASIP1 PTPRJ MED30 AKTIP KCNN3 KMT5C PIF1 PPP1R15A DDIT3 M1AP CDK18 NFIL3 ANKRD20A1 FBXL16 SLC29A4 ST8SIA5 DYNLT2B STIMATE-MUSTN1 HYKK NOL3

Column: 12885_2024_12075_MOESM2_ESM.pdf-8-SMIM10L2A
Genes (59): ALDH3B1 LTB4R2 FRS3 CCL5 SEPTIN10 NHSL3 DGKD TNFRSF10B CAPS DSP FBXW9 ENDOV RIMS3 ADRB1 KIF18B FCHO1 HLA-C FAM110B ETFB H2AC14 CIDEC NME9 FBF1 HAGHL TWIST1 UBE2S ZNF821 FST C17orf67 ANKS3 SDF2L1 CPLANE2 MID1IP1 TST YJEFN3 MAPKBP1 RGS1 TBC1D10A TMEM65 SARDH RBMS3 PPFIA3 KDELR3 PAK4 IL15 FAM8A1 SYT3 KYAT1 TFEB APP RASD2 SAP25 SLC25A37 TESC NEDD8-MDP1 SEC23A KIF13A SLC39A7 ABTB1

Column: 12885_2024_12075_MOESM2_ESM.pdf-9-CEBPB
Genes (59): CCDC181 PAPSS2 PGM3 HECA MMP25 RNF122 TCIRG1 SOCS3 TRPC1 INCENP RCOR2 BAG3 P2RX7 SAT1 ANO8 CRLF3 UNC5A NGFR PPDPF FGFR1 EVI5L OXCT2 STON1 MAPK15 CDR2 FMC1-LUC7L2 CLEC12A MUC20 DRC12 TBC1D3G PEX11G ADAMTS13 SYNE2 SLC67A1 CNOT12 KLF6 ENPP5 VPS9D1 CHCHD10 GPSM2 COG6 IGFBP7 SLC6A8 SPACDR TNNI3 PRPF40B C12orf60 CTIF C1orf122 DLGAP4 CNNM2 CBLB RAB43 LIFR CASKIN1 HELB PHLDA2 VWA1 SLC30A3

Column: 12885_2024_12075_MOESM2_ESM.pdf-10-LRRC1
Genes (60): SGSM3 NUDT8 SOX8 RARG CMTM8 BBS2 TPPP KLHDC8B ARVCF FAXDC2 PLPP2 MROH6 NPM3 HDIP1 RGS17 AKR1C1 SELENOM ACRBP GAA TBC1D3C SMCO4 VWA5A PSAP SLC17A7 C15orf61 TRHDE RAB11FIP1 H2AX ODAD1 EPHX2 TNFSF9 OTUB2 BEST1 ACBD4 ZDHHC11B MAMDC4 SLC27A1 FAM193B LRATD2 HMGCL HESX1 ALDH7A1 FTCD CHLSN SPSB2 TTC23 SGTB SIGLEC16 SIPA1L2 COBL PIP4P2 SNX29 FHL1 P3H3 LAMB2 HDGFL2 CDKN1C ITGB3 INAFM1 ZDHHC19

Column: 12885_2024_12075_MOESM2_ESM.pdf-11-PURG
Genes (59): B4GALNT4 THAP3 C19orf81 PALLD APOE CDK16 TTC39C TRPS1 SH2B2 MBOAT2 SGK1 MCEE TSC22D2 ZNF703 SESTD1 PIR TRIP10 TMEM243 BTN3A1 SERPINH1 CLEC4M ECHDC3 PCED1B SH3GL1 C21orf58 VEGFB TRIB1 RASSF4 CTU1 FMNL2 PSMB9 GADD45A PLEKHA4 PDIA5 ALKBH7 LAMA5 COL6A2 SOS1 TMED7-TICAM2 KCNJ1 LIPT2 TMEM63C L3MBTL1 FLT3LG HES7 TNFRSF1B HES6 SLC25A24 FBXL8 NEURL1B H2AC11 USP35 TRPM4 MED12L ALDOC APLP1 PLPPR2 RPL39L BST2

Column: 12885_2024_12075_MOESM2_ESM.pdf-12-SEMA3E
Genes (58): ID2 GOLGA6L9 ARHGEF17 LPCAT4 ZNF665 ZFPM2 GAGE13 CCDC71L LHPP NECAB3 P4HA1 ELMO3 NUMBL DPF3 MINK1 MYL9 IFI27L1 MAPK8IP1 RRBP1 FZD4 CLIP2 LRRC75A MNX1 OCEL1 ZNF133 BICRA MXD3 HSD17B14 CCDC124 ESRP1 IL23R DACT3 AXIN1 H2AC13 AQP11 PCSK9 YPEL3 CRELD2 GDF15 RUSC2 EFHD1 MID1 FLRT2 PIDD1 FBXO36 GOLGA5 BAMBI RNF215 LOC102723713 NHERF2 JARID2 NELFA RALGPS1 SDSL GRHL1 SEC24A GP1BB NARF

Column: 12885_2024_12075_MOESM2_ESM.pdf-13-FAM83G
Genes (59): LOC112694756 CTSW GVQW3 SH2D5 PTCH1 LY6G5B KLHL33 UBE2K PCDHA4 SLC34A1 SPRED3 HSD17B3 TSEN2 AIF1 ADAMTS3 NTS MLF1 LHFPL2 GSKIP URB2 CNR2 SLC38A5 TMC7 PRSS27 SLC7A6 FASTKD3 PTRH1 MYLK4 RASA4 SLC4A4 GIMAP6 ITGB4 CAMK4 TVP23C-CDRT4 KCTD12 SPRR2A AP4S1 OSBPL11 TBXAS1 ARL8B VMA12 TSPAN3 GCNA LDLRAD4 ISM1 MRTO4 HERC6 DUSP18 C3orf62 ACSL5 CYP2E1 PCSK5 NUP35 KLF10 POLR3B FBXO28 ETS2 PLCH1 CCDC39

Column: 12885_2024_12075_MOESM2_ESM.pdf-14-CX3CR1
Genes (57): FERRY3 NGEF USP51 PTGDR2 PRR29 PNMT BANF1 AASDHPPT NR1D1 DNAH8 WNT3 POLR1G BRCC3 SPRYD4 EPC2 SHLD3 ABI3 SFXN2 NCR3 PIGW KIF21B KLRG1 RPP40 TNFAIP3 DIXDC1 MLLT11 IGSF10 SSTR2 SLAMF6 LRRN2 FEV TRIM22 TEX261 GDF11 TAGLN SLC43A3 SLC18A2 SOHLH2 CTTNBP2 TREML2 CFAP97D1 PSENEN NLRC3 ATF5 CILK1 KCNIP2 CYP4V2 WNT11 CACNA2D4 SYN3 TDG GINS3 PSME3 CLN6 OTULINL SLC35F6 MRPL50

Column: 12885_2024_12075_MOESM2_ESM.pdf-15-ELOVL6
Genes (59): IKZF1 TWNK STXBP5 SLC6A19 DRC8 ZNF708 FSD2 ERV3-1-ZNF117 S100A11 ELAC1 EDARADD SYNJ2 ITGB7 ZNF140 ST8SIA6 EPHB1 RBM3 PTPN7 TMEM14A S100A4 RAB15 KBTBD4 ZFHX2 NPR3 NTRK1 TOR1A MYLK CD24 PDLIM2 ITGAL WARS1 HCST COMMD3-BMI1 ACTRT3 IL2RG RBM4B MS4A6A DAPK2 CST7 NCR2 TEX15 ACOT11 ABCA10 TLCD3A IGSF9B PLAC8L1 ABHD17C COA7 IBA57 FZD6 KDR FPR3 ADSS2 RFESD ZNF816 C10orf71 DPH3 ICOSLG STK32A

Column: 12885_2024_12075_MOESM2_ESM.pdf-16-RASSF5
Genes (58): HAAO RTL5 FERMT1 MPZL3 EVI2B SSR1 ADCK1 LIN28B GP1BA MINAR1 YAE1 FOXL2NB SEMA4A CLCN4 TADA2A SHLD1 DUSP4 ZNF75A SIGLEC5 TIPE2 EMP3 ADRA2A ADGRG1 HRH1 KCNA6 ARPC4 ZNF268 LOC102723750 SLC2A6 CD44 SELPLG PSKH2 CRYGS SP7 TRIM29 ZNF552 ZFY ZNF33B SIGLEC8 RABIF NPFF PTPRE CXCR2 GTF3C6 CRYBB1 ZNF547 ZNF780B PROX2 PPDPFL EPM2A MLC1 TMEM117 WBP11 RASSF2 HMGA2 CPA3 CC2D2A UTP20

Column: 12885_2024_12075_MOESM2_ESM.pdf-17-PLVAP
Genes (59): ARSB S100B KCNMB3 SLC9A4 CD5 SCAMP5 EXOG CABCOCO1 SARM1 CPPED1 GLIPR2 DZANK1 DERPC CIB3 POC1B-GALNT4 DCAF12 TRIM8 AOAH STAMBPL1 CACNG8 MAT2A PRF1 TREML4 GP6 JPH4 SLA2 ZNF480 MFSD1 LANCL2 ASDURF LFNG ADGRE1 ZNF704 CALCRL PRKG1 HYAL3 RAB44 CCDC102A SLC4A8 CYB561 ZNF660 TLR4 RPP14 NCR3LG1 TUBA8 SYK ZNF583 NCR1 TMPRSS11B AP1S2 BCL6B LBHD1 LY6G5C IL20RB SAMD9 NIPAL2 KIAA1217 FLG ZBTB1

Column: 12885_2024_12075_MOESM2_ESM.pdf-18-CCR4
Genes (57): SNX20 RELB AVEN LTF FNTB C3AR1 CD300LF NBEA CYB5D1 ADI1 FCGR2B LOC107987269 ALDH1A3 KCTD11 SPDYE2 ABCA12 SHISA4 BCL2A1 ACTR3C TPSAB1 OXER1 TMEM217 SP6 CSPG4 APOC2 PEX5L SCIN SPOCK2 GIMAP1 VN1R1 FCER1G MARCHF4 TCN2 CPNE5 SH3TC2 H2BC13 LIMD2 TMEM156 GLRA3 ARHGAP31 IL18R1 CTSG TIGAR TNFSF10 ASPRV1 POGLUT1 LCMT2 GPR132 LCTL IL9R CNTF CABLES1 GJB5 HFM1 CD300A HSH2D CRB2

Column: 12885_2024_12075_MOESM2_ESM.pdf-19-ATP8B4
Genes (56): SCGB2B2 TXK DHRS4L2 GJB2 LOC107987457 PIK3C2B AVIL TFF1 FAM111B CACNA2D3 LTB APOBR TPSD1 PPIP5K2 TPSB2 ROM1 CUZD1 GPR75 GDF3 BTBD17 HTR2A SLC45A3 IL4I1 TXNIP CLEC9A GAPT SIGLEC6 ANKRD63 C19orf38 RCBTB2 P2RY6 GYS2 CSMD2 BIRC3 LAIR1 CD52 NEK11 NFILZ CACNA1D MYCN PCBP3 NRXN2 SYT13 ZNF177 GJB4 NCOA5 AVPR2 CMYA5 ITGA9 LOC105379561 GSG1 TNS4 OVCH1 UPB1 ZMPSTE24 TP53

Column: 12885_2024_12075_MOESM2_ESM.pdf-20-TUBAL3
Genes (58): IL33R OTOF CXCR5 PYURF ZNF804A POU2F2 LRTM2 CER1 SLA EPHA1 TRPC6 SLAMF8 HOXC8 PRR19 STS FAM222A TNFRSF9 LTA TUBA4B RERGL CD83 GPR141 ANGPT2 CDH26 CFAP210 SIGLEC10 TDRD9 PRG2 ATXN1 SPX PLA2G4C CD79A EEF1AKMT1 CD34 FGF6 PLGLB1 ERVMER34-1 HAVCR2 SIGLEC14 CHRNA10 UBASH3B SERPINE3 CLEC6A GCNT4 LRTM1 GTF2IRD2 PLB1 SLC8A3 EVI2A CCND1 SGPP2 BPIFB3 GGT5 PLGLB2 PLXNA4 CD7 BEST3 DOCK3

Column: 12885_2024_12075_MOESM2_ESM.pdf-21-TRIM67
Genes (57): RGPD3 PRR22 ZBTB32 SCRT2 PTAFR CYP4F11 AMPH CD2 IL11 HOXD12 FOXD4L1 MPZL2 FBXO40 FSTL1 TASL GJB3 TAS2R10 HDC LILRB2 ALOX5AP RIMBP3C ZFP57 RD3 LOC102724594 ARHGEF37 KCNIP1 LIF KCNK17 RHEX IL18RAP ASB2 LY75-CD302 NME8 CCDC63 S100A5 GALNT8 CCL4L1 MYO1H RAD21L1 ARHGAP20 GP5 SIK1 OR2B6 MAS1L ZNF469 RBMY1B MS4A15 HSFX1 OR11G2 SCN4B CT45A8 PCDHB14 IGLL5 HSPE1-MOB4 ARNT2 ADGRG5 ZNF132

Column: 12885_2024_12075_MOESM2_ESM.pdf-22-LDB2
Genes (6): CSTA BIVM-ERCC5 CNPY3-GNMT STATH RBMY1A1 ADORA3
